Source: Rummagene, which extracts columns of genes from supplementary tables. Genes are given as human symbols even where the study used another organism, and not in the table's order.

Genes (7): CD14, CD8A, CD19, CD4, PTPRC, CD7, FCGR3B
Column: v2.xml-TABLE_1-Antigen

Genes (21): CD7, CD4, CD164, CD8A, CD19, NT5E, KLRB1, CD14, CD86, MAPKAPK2, CEACAM8, CD6, PECAM1, THY1, FCGR3B, PTPRC, MRC1, IL7R, CD44, CD163, MCAM
Column: v2.xml-TABLE_2-Antigen

Paper: PMC13633060
